Gene lists read by software from the paper's tables and supplementary files (Rummagene). Names were converted to human gene symbols, whatever the organism studied; row order is not kept.

Genes (7): GCK, INS-IGF2, KRT19, MAFA, PCSK1, PCSK2, PDX1
Column: 41392_2023_Article_1707.nxml--Gene
Caption: used to fix cells for 10 min, followed by quenching of the reaction with 0.1**2**  Human primers for ChIP q-PCRINS-IGF2PromR1 ReversePDX1NGN3CK19GCKMAFAPCSK1PCSK2

Paper: PMC10757994
